Paper: PMC9586161
Gene lists read by software from the paper's tables and supplementary files (Rummagene). Names were converted to human gene symbols, whatever the organism studied; row order is not kept.

Column: mmc7.docx-0-Genes_targeted
Caption: Multimedia component 7
Genes (13): ALK, ATM, BCL2, CCND1, CDK4, CDK6, CDKN2A, EZH2, FGFR4, HGF, NRAS, PARP1, PTEN

Column: mmc4.docx-0-Gene
Caption: Multimedia component 4
Genes (33): A2ML1, ABCB11, ACD, AIP, ALK, APC, ATM, BAP1, BLM, BRAF, BRCA2, BRIP1, BUB1B, CBL, CD27, CDC73, CDH1, CDKN1C, CDKN2A, CEBPA, CEP57, CREBBP, CTC1, CTLA4, CTR9, DDB2, DICER1, DIS3L2, DKC1, EGLN1, EGLN2, ELP1, EPAS1

Column: mmc4.docx-1-Gene
Caption: Multimedia component 4
Genes (35): ERCC2, ERCC3, ERCC4, ERCC5, ETV6, EZH2, FANCA, FANCB, FANCC, FANCD2, FANCE, FANCF, FANCG, FANCI, FANCL, FAS, FBXW7, FH, GATA2, GPC3, GPR161, HAVCR2, HRAS, IKZF1, ITK, KRAS, LIG4, LZTR1, MAP2K1, MAP2K2, MDH2, MEN1, MLH1, MSH2, MSH6

Column: mmc4.docx-2-Gene
Caption: Multimedia component 4
Genes (34): NBN, NF1, NF2, NHP2, NOP10, NRAS, NSD1, PALB2, PARN, PAX5, PHOX2B, PIK3CA, PMS2, POLH, PTCH1, PTCH2, PTEN, PTPN11, RAF1, RB1, RECQL4, REST, RET, RIT1, RPL11, RPL35A, RPL5, RPS10, RPS17, RPS19, RPS24, RPS26, RPS27, RTEL1

Column: mmc4.docx-3-Gene
Caption: Multimedia component 4
Genes (31): RUNX1, SAMD9, SAMD9L, SBDS, SDHA, SDHB, SDHC, SETBP1, SH2D1A, SHOC2, SMARCA4, SMARCB1, SMARCE1, SOS1, STK11, SUFU, TERT, TINF2, TP53, TRIM28, TRIM37, TRIP13, TSC1, TSC2, USB1, VHL, WAS, WRAP53, WT1, XPA, XPC
